Paper: PMC6294507
Gene lists read by software from the paper's tables and supplementary files (Rummagene). Names were converted to human gene symbols, whatever the organism studied; row order is not kept.

Column: gky873.nxml--Gene_names
Caption: and TRAP1 interactors that were absent in the unfused eGFP control (Tables 1 and **2**)  TRAP1 interacting proteins obtained by label-free quantitative proteomicsABCF2TOMM40ACAT1HSP90AB1CPS1ACTA1; ACTC1; ACTG2; ACTA2HIST1H1BMIFSNRPA1SBSNNUDT16L1S100A7; S100A7APOLDIP2RPS28GHITM
Genes (13): ABCF2, GHITM, ACAT1, RPS28, HSP90AB1, H1-5, NUDT16L1, MIF, CPS1, SNRPA1, POLDIP2, TOMM40, SBSN
